Paper: PMC5082313
Gene lists read by software from the paper's tables and supplementary files (Rummagene). Names were converted to human gene symbols, whatever the organism studied; row order is not kept.

Column: pgen.1006316.s009.xlsx-heatmap_genes_summary_txt-Unnamed_1; pgen.1006316.s011.xlsx-event_parameters-Table_S3; pgen.1006316.s011.xlsx-single_biomarkers-Data_shown_in_Fig_5b
Caption: (MISO Bayes Factor ≥ 5 when comparing DM1 to non-DM1, and |Δψ| > 0.2) (**S1**)  Events misregulated in DM1 compared to unaffected control tibialis.Splicing event coordinates from MISO from hg19, gene symbol, mean Ψ for control and DM1 samples, standard deviation, mean ΔΨ, number of samples used to calculate the mean for control and DM1, number of samples for each event with a Bayes Factor greater than 5, and % patients with dysregulated splicing for each event (ΔΨ > 50%, normalized to the maximum ΔΨ for each event) are shown in the table.(XLSX)  Click here for additional data file
Genes (42): MBNL1, COPZ2, INSR, NUMA1, ATP2A1, AKAP13, MAPT, MYBPC1, CAPZB, SLAIN2, MEF2C, MBNL2, ARHGEF10L, SPAG9, PDLIM3, SEMA6C, PHKA1, CLK4, LDB3, IMPDH2, NFIX, PPP3CC, NDUFV3, SORBS1, MXRA7, KIAA1191, CACNA1S, UBE2D3, CACNA2D1, DNM1L, CLASP1, PHTF2, TACC2, MACF1, CCPG1, TXNL4A, GOLGA4, MYO9A, RYR1, CAMK2B, OPA1, CAMK2G
